Paper: PMC12494998
Source: Rummagene, which extracts columns of genes from supplementary tables. Genes are given as human symbols even where the study used another organism, and not in the table's order.

Column: 432_2025_6329_MOESM1_ESM.docx-2-Targets
Genes (6): MUC1, FOLH1, ROBO1, CD70, CD274, DLL3
